Gene lists read by software from the paper's tables and supplementary files (Rummagene). Names were converted to human gene symbols, whatever the organism studied; row order is not kept.

Genes (31): TTLL4, NR6A1, TET3, TARBP2, SLC4A4, HIC2, BRWD1, ARID3A, STK40, SLC35D2, PPTC7, PLAGL2, HK2, ADIPOR2, ZC3HAV1L, GGA3, SMARCAD1, HLF, TBKBP1, LCOR, CDC34, RNF44, GCNT4, DUSP9, MXD1, RRP1B, RDH10, IGF2BP1, IGLON5, ADAMTS14, SUV39H2
Column: cas0106-1174-sd5.docx-0-PROBE
Caption: Table S2. Lead edge genes in high confidence let-7 target gene set, which are overexpressed in Lin28B + TUT4 high cancer cell lines

Paper: PMC4582986
